Paper: PMC12292737
Source: Rummagene, which extracts columns of genes from supplementary tables. Genes are given as human symbols even where the study used another organism, and not in the table's order.

Column: EJI-55-e70001-s001.pdf-2-IL-1ra
Genes (18): IL7, IL4, IL10, IL22, MMP2, IL34, IL15, CXCL10, IL2, IL11, CCL2, IL5, CXCL9, IL26, IL17A, IL6, IL9, IL13
